Source: Rummagene, which extracts columns of genes from supplementary tables. Genes are given as human symbols even where the study used another organism, and not in the table's order.

Genes (38): CPM EXOC3 SUV39H1 UTP18 SCO1 INTS7 TRIM9 CYC1 MYT1L IFRD1 OTUD3 ZSWIM3 TTLL1 SIRT1 ACP6 EIF5 RPLP0 PHKA2 PCDH7 SNRPD2 MEPCE TBC1D30 UBE2K VPS33B HYPK PCDH1 STT3A RREB1 FURIN MPEG1 PNO1 RASL12 NUP210 SLC12A6 PNN LIN37 STPG2 HNF4A
Column: 41467_2021_26497_MOESM10_ESM.xlsx-Table_S4-Unnamed_7
Caption: at which decrease in viability of schistosomula occurred; see Fig. 7a, a change in H3K**4**  Supplementary Data 4

Genes (32): PARS2 STAM BYSL LSM2 RAB4A NUMB INTS3 COX10 RREB1 THOC3 DUS2 UBB NR2E1 NEURL2 NDUFS8 PINK1 POLR2F EEF1G FBXO42 EBNA1BP2 GIT2 WNT11 KDM8 PDE9A NUP210 TSR2 BTBD9 MAP3K13 ATG7 ROMO1 KRTCAP2 MRPS16
Column: 41467_2021_26497_MOESM8_ESM.xlsx-Table_S2-Unnamed_7
Caption: Application of ChIP-Seq to 3-day-old schistosomula cocultured for **2**  Supplementary Data 2

Paper: PMC8548296
